Paper: PMC11008188
Source: Rummagene, which extracts columns of genes from supplementary tables. Genes are given as human symbols even where the study used another organism, and not in the table's order.

Column: NIHMS1978911-supplement-MMC3.xlsx-Pannel_D-Supplementary_Table_S2_The_list_of_markers_in_Fig_2_from_Seurat_analysis
Genes (30): ACY3 AIF1 C12orf75 CAPG CORO1A CST3 DDIT4 FCER1G GPX1 GSTP1 HCST ID2 IRF2BP2 IRF8 LCP1 LGALS1 LSP1 LYZ MPO NREP PLAC8 PLD4 RUNX2 S100A4 S100A8 S100A9 SAMHD1 SPINK2 SRGN TYROBP

Column: NIHMS1978911-supplement-MMC3.xlsx-Pannel_E-Table_S2_The_list_of_markers_in_Figure2_from_Seurat_analysis_related_to_Figure_2
Genes (29): AKAP12 ARPP21 CD9 CD99 CYGB DNTT EBF1 FHIT GLRX HMGB1 HMGB2 HMHB1 HPS4 IGLL1 LAPTM5 LCN6 MLXIP MME MT1X SIAH2 SMIM3 SOCS2 SOD2 TKT TOP2B UHRF1 VPREB1 VPREB3 ZCCHC7
